Paper: PMC5278517
Gene lists read by software from the paper's tables and supplementary files (Rummagene). Names were converted to human gene symbols, whatever the organism studied; row order is not kept.

Column: 3709874.f1.docx-1-Targets_Compounds_ID
Caption: The interaction of compounds and their biological targets
Genes (114): SPHK2, OPRM1, TNFRSF1A, AMD1, ALDH2, WEE1, BMP4, PLA2G10, CYP2B6, MAPK10, BHMT, DYRK1A, CBR1, SIGMAR1, CYP24A1, ZNF395, CHRND, DNM1, HSD17B1, SLC10A2, SLC18A3, CYP1A1, RXRA, GRIN2B, HRH3, EBP, PLA2G4B, ELOVL6, ADRA2A, CNR2, TNKS2, SLC10A1, GABBR1, SV2A, MTNR1A, AR, CYP27B1, DHCR7, NOS1, SRD5A1, HSD11B2, PDGFRB, CHRM2, ATP2A1, HTR3A, ATP1A1, HPGD, CDK5, NR3C2, SFRP1, CYP2C9, CPB2, ALPG, TLR4, ODC1, ESRRA, HSP90AA1, KDM2A, HSD17B3, MAPK14, MIF, ADCY5, CDK6, GSK3B, TUBB1, CHRNA7, CA2, POLB, KCNQ1, LPAR3, MAOB, PLA2G2A, NDUFAB1, PHF8, NOX4, UGT2B7, KDM4D, NR3C1, SMAD3, DHODH, GLB1, DNMBP, AOC3, TUBB2B, GDA, CYP2D6, SPHK1, CYP1B1, OPRK1, HTR2C, ABCG2, PIM1, PYGM, CHRNA4, DUOX2, MAP2K4, STS, MAN2A1, HTR2A, PDE2A, GAA, CCR6, APP, FLT3, ALOX12, ENPEP, YARS1, SRD5A2, MT-ND1, CYP2A6, ERG, HRH1, HPSE, ALOX5

Column: 3709874.f1.docx-3-Gene_Name
Caption: The interaction of compounds and their biological targets
Genes (95): BMP4, KCNQ1, CHRNA4, HTR2C, DUOX2, TUBB1, GAA, DHCR7, CPB2, GDA, NR3C1, SPHK1, SV2A, ALOX5, CBR1, NR3C2, UGT2B7, GRIN2B, HSD17B3, GSK3B, MTNR1A, FLT3, CYP2B6, SLC10A2, APP, ESRRA, PLA2G2A, OPRK1, NOX4, CYP2A6, OPRM1, TLR4, CHRNA7, CDK6, MIF, SRD5A1, CYP1B1, ENPEP, ADRA2A, ODC1, CHRM2, HSD11B2, PDGFRB, DHODH, CDK5, MT-ND1, HPGD, HTR3A, ERG, SFRP1, HTR2A, CA2, SPHK2, AMD1, CYP1A1, ALOX12, HSD17B1, ATP1A1, ALPG, SMAD3, ELOVL6, POLB, GLB1, CNR2, HPSE, SLC10A1, MAPK14, CYP2D6, HSP90AA1, CYP27B1, TUBB2B, CYP24A1, GABBR1, CYP2C9, SRD5A2, NOS1, TNFRSF1A, AR, PIM1, AOC3, ADCY5, ABCG2, STS, SIGMAR1, MAOB, PYGM, CCR6, PDE2A, HRH1, CHRND, BHMT, HRH3, WEE1, ATP2A1, ALDH2
